Paper: PMC3677007
Source: Rummagene, which extracts columns of genes from supplementary tables. Genes are given as human symbols even where the study used another organism, and not in the table's order.

Column: CDI2013-981468.nxml--Phenotype
Caption: As **Table 3**  Genes differentially expressed in NC patients with respect to the parasite location after 8 days of treatmentDownregulatedNFKB2SLAMF1IL12RB2UpregulatedTGFB2
Genes (5): CD4 CD40 CD86 LILRB4 SLAMF1
